Paper: PMC12356277
Gene lists read by software from the paper's tables and supplementary files (Rummagene). Names were converted to human gene symbols, whatever the organism studied; row order is not kept.

Column: BNEO_NEO-2025-000613-mmc1.pdf-3-Variable
Genes (15): ASXL1 BCOR DNMT3A EZH2 KRAS NPM1 NRAS PTPN11 RUNX1 SF3B1 SRSF2 STAG2 TET2 U2AF1 WT1
